Paper: PMC8417332
Source: Rummagene, which extracts columns of genes from supplementary tables. Genes are given as human symbols even where the study used another organism, and not in the table's order.

Column: mmc4.xlsx-Control_vs_GSK591-Gene_Symbol; mmc4.xlsx-Control_vs_MS023-Gene_Symbol
Caption: peptides are listed in the upper quadrants. Specific methylation-site level changes are shown in **Table S3**  Table S3. PTMScan identified methylarginine modified peptides and their Type I PRMT- or PRMT5-dependent abundance, related to Figure 6Methylarginine modified peptides and their abundance changes due to either GSK591 or MS023 treatment relative to DMSO. Peptides are categorized based on immunoprecipitation strategy (Rme1/MMA, Rme2a/ADMA, or Rme2s/SDMA) and protease digestion (either trypsin or GluC)
Genes (243): ADAR, AHR, AIMP2, AKAP8, AKT1S1, ALKBH5, ALYREF, API5, ARHGAP17, ARHGEF5, ARMH3, ATN1, ATXN2L, B4GALNT3, BAG1, BCL9L, BCLAF1, BOP1, BRIX1, BTF3, CAPRIN1, CCDC9, CCT3, CCT7, CHD3, CHERP, CHTF8, CHTOP, CIRBP, CMAS, CNBP, COG5, COIL, COL22A1, CPSF6, CRIP1, CRTC1, CRTC2, CSTF2, CTBP2, CWC15, DDX17, DDX21, DDX3X, DDX3Y, DDX46, DDX5, DDX51, DDX54, DHX36, DHX9, DIDO1, DPT, DYNC1LI2, EEF1A1, EEFSEC, EHD2, EID2, EIF3CL, EIF3D, EIF4B, EIF4G1, EIF4H, ENO1, ESRRG, EWSR1, FAM120A, FBL, FDFT1, FMR1, FUBP1, FUBP3, FUS, FXR1, FXR2, G3BP1, G3BP2, GAPDH, GAR1, GIGYF1, GIGYF2, GLI2, GPBP1, GPS2, H3-4, HABP4, HNRNPA0, HNRNPA1, HNRNPA2B1, HNRNPA3, HNRNPAB, HNRNPD, HNRNPF, HNRNPH1, HNRNPH3, HNRNPK, HNRNPU, HNRNPUL1, HNRNPUL2, HSP90AA1, HSPA2, HSPA8, HTATSF1, ILDR2, ILF2, ILF3, INPPL1, INVS, KANK2, KCNAB2, KHDRBS1, KHSRP, KIF5B, KLHDC10, KRT18, KRT19, KRT7, KRT8, LARP1, LARP4B, LRRC26, LSM14A, LSM4, MACF1, MAP2K4, MCM4, MDH2, METTL14, MIA3, MPDZ, NAF1, NCBP2, NCOA3, NCOA5, NCOA6, NDUFS2, NOLC1, NRGN, NUCLEOLIN, NUDT21, NUP160, PABPC4, PABPN1, PAIP1, PAK4, PARD3, PCF11, PDAP1, PHC3, PLEKHG3, POLR3D, PPP1R10, PRRC2A, PRRC2C, PSMF1, PSPC1, RAB5C, RBFOX2, RBM10, RBM17, RBM26, RBM27, RBM3, RBM33, RBM47, RBMX, RCOR2, RCOR3, RNF169, RNF4, RPL18, RPL4, RPRD2, RPS10, RPS2, RPS25, RRP12, SAFB, SAFB2, SAMD4B, SART3, SCRIB, SERBP1, SF3B2, SFPQ, SHROOM1, SLC30A6, SLTM, SNF8, SNRNP70, SNRPB, SNRPD1, SNRPD3, SOS2, SPATS2, SPEN, SRCAP, SRSF1, SRSF5, SRSF9, SRXN1, SSRP1, STAU1, STRBP, SUPT5H, SYNCRIP, SYNE2, TADA3, TAF15, TCEAL3, TFEB, TFG, THRAP3, TMEM214, TMPO, TOX4, TP53BP1, TPR, TPRN, TRA2B, TRIM47, TRIP6, TSSC4, TXLNG, UBAP2, UBAP2L, UBE2M, UFL1, ULK1, USP39, VPS13C, WDR33, WDR70, XRN2, YBX1, ZBTB10, ZBTB7B, ZC3H4, ZFC3H1, ZNF326, ZNF408, ZNF428, ZNF638

Column: mmc3.xlsx-All_MethylArg_Residues_PTMscan-Gene_Symbol
Caption: 3B, in addition to independent trypsin and GluC digestions, we observed 2,444 unique methylations (**Table S2**)  Table S2. PTMScan identified methylarginine modified residues, related to Figures 3, 6, 7, and 8PTMScan identified methylarginine modified residues from either trypsin or GluC digests with IDR information
Genes (523): A2M, ACIN1, ACTBL2, ACTN3, ADAR, AFF4, AHCY, AHNAK2, AHR, AIMP2, AKAP8, AKR1B10, AKR1C1, AKR1C2, AKT1S1, ALDH1A2, ALKBH5, ALYREF, ANGPTL5, ANXA1, AP3D1, APEX1, API5, ARAP3, ARHGAP17, ARHGAP23, ARHGEF15, ARHGEF5, ARID1A, ARID1B, ARMH3, ASPM, ATN1, ATP1A1, ATP8B1, ATXN2, ATXN2L, AUTS2, AVEN, AVL9, AZGP1, B4GALNT3, BAG1, BAG3, BAZ2B, BCL9L, BCLAF1, BCOR, BLOC1S3, BOP1, BRIX1, BST1, BTF3, BYSL, CALML3, CAPN2, CAPRIN1, CASC3, CBLB, CC2D2A, CCDC14, CCDC61, CCDC9, CCT3, CCT7, CDC42BPB, CDC42EP1, CDK13, CDK5RAP2, CEP170, CHD3, CHD7, CHERP, CHRNA1, CHTF8, CHTOP, CIRBP, CKAP5, CLASRP, CLIP2, CLTC, CMAS, CNBP, COG5, COIL, COL22A1, COL23A1, COL2A1, COPA, COPB1, CPSF6, CRACDL, CRAT, CRIP1, CRTC1, CRTC2, CSF2RB, CSTF2, CTBP2, CWC15, CWC25, DCAF6, DDX17, DDX21, DDX39A, DDX3X, DDX3Y, DDX42, DDX46, DDX5, DDX51, DDX54, DES, DHX36, DHX9, DIAPH3, DIDO1, DNAH9, DNM1, DNTT, DPT, DYNC1LI2, EEF1A1, EEF2, EEFSEC, EGFLAM, EHD2, EID2, EIF3CL, EIF3D, EIF4B, EIF4E2, EIF4G1, EIF4G2, EIF4H, ELAC2, ENO1, EPHA6, EPHA8, ESRRG, ETF1, ETFB, EWSR1, EXOSC1, EZHIP, FAM120A, FBL, FBLL1, FBRS, FBXO7, FDFT1, FGF2, FLNA, FLNB, FMR1, FN3KRP, FOXP1, FRMPD4, FUBP1, FUBP3, FUS, FXR1, FXR2, G3BP1, G3BP2, G6PD, GABARAPL2, GALR3, GAPDH, GAR1, GASK1A, GBP2, GDF5, GIGYF1, GIGYF2, GIPC1, GLI2, GMIP, GPAM, GPBP1, GPS2, H1-4, H2AC1, H2AC25, H2BC9, H3-4, HABP4, HAUS8, HCFC1, HDGF, HDLBP, HLTF, HMGB1, HNRNPA0, HNRNPA1, HNRNPA2B1, HNRNPA3, HNRNPAB, HNRNPD, HNRNPF, HNRNPH1, HNRNPH2, HNRNPH3, HNRNPK, HNRNPL, HNRNPR, HNRNPU, HNRNPUL1, HNRNPUL2, HOMER3, HPGDS, HROB, HSD17B14, HSP90AA1, HSPA2, HSPA8, HSPD1, HTATSF1, HUWE1, IDH3A, IL27, ILDR2, ILF2, ILF3, INO80B, INPPL1, INVS, IRS2, JMY, KANK2, KCNAB2, KCNC2, KHDRBS1, KHDRBS3, KHSRP, KIF1C, KIF5B, KLC2, KLHDC10, KRT18, KRT19, KRT4, KRT7, KRT77, KRT8, KRT9, LARP1, LARP1B, LARP4, LARP4B, LCA5, LILRB5, LPP, LRRC26, LSG1, LSM14A, LSM14B, LSM4, LSM6, MACF1, MAML3, MAP2K4, MCM4, MDH2, MED12, MED13L, MED15, METTL14, MIA3, MIDEAS, MOGAT1, MPDZ, MRPL44, MRPS26, MRPS5, MTR, MYLK, MYO5A, MYOCD, NAF1, NAV1, NCBP1, NCBP2, NCOA1, NCOA2, NCOA3, NCOA5, NCOA6, NDUFS2, NECAP1, NEUROG3, NFKBIL1, NOLC1, NOP56, NPM1, NPY5R, NQO1, NR1H2, NR3C1, NRGN, NUCLEOLIN, NUDT21, NUP160, OTUD4, OTUD5, PABPC1, PABPC4, PABPN1, PAIP1, PAK4, PAPLN, PAPSS2, PARD3, PATL1, PCF11, PDAP1, PDCD6IP, PDLIM5, PDLIM7, PGK1, PHC3, PI4KA, PKM, PKP2, PLEC, PLEKHG3, PLEKHH3, POLR3D, PPIAL4C, PPP1R10, PROSER1, PRPF8, PRRC2A, PRRC2B, PRRC2C, PSMD2, PSME4, PSMF1, PSPC1, PTCD1, PZP, RAB5C, RBBP6, RBFOX2, RBM10, RBM17, RBM26, RBM27, RBM3, RBM33, RBM39, RBM42, RBM47, RBMX, RBMXL1, RCCD1, RCOR2, RCOR3, RLIM, RNF169, RNF20, RNF216, RNF4, RNPEP, RNPS1, RPL10L, RPL18, RPL37A, RPL4, RPL6, RPN1, RPRD2, RPS10, RPS11, RPS15, RPS16, RPS2, RPS25, RPS29, RPS9, RRP12, RRP9, RSRC2, SACK1H, SAFB, SAFB2, SAMD4B, SART3, SCAF1, SCRIB, SEMA4C, SERBP1, SETMAR, SF3B1, SF3B2, SFPQ, SFXN2, SH2B1, SH2D1A, SH2D4A, SH3GL3, SHROOM1, SIPA1, SLAIN1, SLC12A2, SLC25A5, SLC25A6, SLC27A6, SLC30A6, SLC47A2, SLTM, SMG6, SNF8, SNRNP70, SNRPB, SNRPD1, SNRPD3, SNRPE, SON, SORL1, SOS2, SOWAHB, SOX12, SPAG9, SPATS2, SPEN, SRCAP, SRRM2, SRRT, SRSF1, SRSF5, SRSF9, SRXN1, SSRP1, STAU1, STRBP, SUGP1, SULT2B1, SUPT16H, SUPT5H, SVIL, SYNCRIP, SYNE2, TAB3, TADA3, TAF15, TAF4, TAGLN2, TANC2, TCEAL3, TCEAL4, TCERG1, TENM1, TENT4A, TFEB, TFG, TFPT, THBS1, THRAP3, THSD7A, TMEM184B, TMEM214, TMPO, TNIP1, TOP3B, TOX4, TP53BP1, TPM3, TPR, TPRN, TRA2B, TRAF3IP2, TRIM17, TRIM33, TRIM47, TRIP6, TRPM1, TSSC4, TTC9C, TTN, TUBB3, TUBB4A, TUBB6, TULP1, TULP4, TXLNG, TXNRD1, UBAP2, UBAP2L, UBE2M, UBXN4, UFL1, ULK1, UNC119, UPF1, USP19, USP39, VCP, VIM, VPS13C, WDR33, WDR36, WDR70, WIPF1, WIPF2, WWC3, XRN2, YARS2, YBX1, YWHAE, YWHAQ, ZBTB10, ZBTB7B, ZC3H4, ZFAND4, ZFC3H1, ZFP91, ZNF326, ZNF341, ZNF408, ZNF428, ZNF638, ZNFX1
